Paper: PMC5678219
Source: Rummagene, which extracts columns of genes from supplementary tables. Genes are given as human symbols even where the study used another organism, and not in the table's order.

Column: bcj201790a.nxml--Antigen
Caption: with such aberrant phenotypes. Frequencies of these abnormal patterns of expression are summarized in **Table 2**  List of the most relevant antigens for the detection of aberrant plasma cells in multiple myelomaCD19CD20CD27CD28CD33CD38CD45CD54CD56CD81CD117CD200SmIgCD319 (SLAMF7, CS1)BCMA
Genes (12): CD200, NCAM1, CD81, CD38, ICAM1, CD27, CD19, TNFRSF17, KIT, CD28, PTPRC, CD33
